Paper: PMC6165778
Gene lists read by software from the paper's tables and supplementary files (Rummagene). Names were converted to human gene symbols, whatever the organism studied; row order is not kept.

Column: cmar-10-3945.nxml--Gene
Caption: member 7 (SLC12A7), TTC40 and GALNT9 genes were more commonly detected in HER2− samples (**Table 7**)  Highly frequent CNVs and genes in HER2+ and HER2− samplesERBB2JUPCDK12GJD3KRT39CDC6, RARA, RAPGEFL1, WIPF2FAM65CSLC12A7TTC40GALNT9
Genes (26): ANOS1, CSMD3, FLG2, GPR32, HNRNPCL1, KMT2C, MAP4, MUC12, MUC16, MUC5B, S100A9, SERF2, SMARCA1, TAF1, THOC2, TIGD1, TP53, TRIOBP, TTN, TXNDC2, ZFHX4, ZFP2, ZNF208, ZNF43, ZNF729, ZNF91

Column: cmar-10-3945.nxml--Genes
Genes (9): CDK12, CFAP46, ERBB2, GALNT9, GJD3, JUP, KRT39, RIPOR3, SLC12A7
